Paper: PMC8666570
Gene lists read by software from the paper's tables and supplementary files (Rummagene). Names were converted to human gene symbols, whatever the organism studied; row order is not kept.

Column: fonc-11-750789.nxml--Marker
Caption: for development and differentiation, kinase signaling, and epigenetic modifiers are commonly mutated in ETP-ALL. **Table 6**  Example of genetic aberrations in ETP-ALL (18, 29, 30)Transcription factorsETV6GATA3HOXALMO2RUNX1WT1Signaling pathwayFLT3JAK1JAK3IL7RKRASNRASEpigenetic modifiersDNMT3AEEDEZH2PHF6SUZ12Genetic rearrangementSTIL-TAL1 fusionMEF2C rearrangementKMT2A rearrangementNUP98 rearrangement
Genes (9): ANPEP, CD2, CD33, CD34, CD4, CD5, CD8A, MME, NCAM1
